Source: Rummagene, which extracts columns of genes from supplementary tables. Genes are given as human symbols even where the study used another organism, and not in the table's order.

Genes (556): ABCC1, ABCC4, ABTB3, ACBD5, ACSL5, ACTN1, ADAM19, ADAMTS12, ADAMTSL3, ADTRP, AEBP2, AFAP1L1, AFAP1L2, AGO2, AHDC1, AKR1C3, ALDH1A3, AMOTL1, AMPD3, ANKEF1, ANKRA2, ANKRD1, ANKRD11, ANKRD33B, ANKRD50, ANTXR2, AOX1, AP1S2, APEH, ARHGAP22, ARHGAP24, ARHGAP26, ARHGAP31, ARHGAP32, ARHGEF3, ARHGEF4, ARRB1, ARSJ, ASB13, ASPH, ATF7IP, ATP10D, ATP6V1B2, ATP8B1, B3GALNT1, B3GNT5, BAZ2B, BCAT1, BCDIN3D, BCHE, BCKDHB, BDH2, BFSP1, BHLHE41, BMERB1, BMP1, BMP4, C2CD3, C6orf141, C9orf72, CAMK2D, CAMK2N1, CAP2, CAV2, CBX7, CCDC149, CCDC80, CCL26, CCN2, CCNA2, CD83, CD9, CDC42EP3, CDCA2, CDK15, CDYL2, CENPE, CENPV, CEP44, CFAP251, CFL2, CHML, CITED2, CITED4, CLDN16, CLDN4, CLMB, CLMP, CMAS, CMTM7, CNIH3, CNKSR3, COCH, COL4A1, COL6A1, COL6A2, COMMD7, CORO2B, CPED1, CPNE3, CPPED1, CRACR2A, CREBBP, CREBL2, CREBRF, CRIM1, CSF1, CTHRC1, CTNNAL1, CTSB, CYP24A1, CYTH3, DAPK1, DCAF4, DCBLD2, DCLK2, DCP1B, DDI2, DDIT4L, DDX60, DENND4A, DHCR24, DHRS12, DHRS7, DISC1, DISP1, DIXDC1, DLG1, DMBT1, DMKN, DOCK4, DPYD, DSP, DTNBP1, DUSP10, DUSP4, DYNLT3, EDIL3, EDN2, EDNRA, EMP1, ENTPD7, EPAS1, EPN2, EPS8, ERC1, ETNK1, ETS2, ETV1, ETV4, EVA1C, F2R, F2RL1, FADS3, FAH, FAM107B, FAM174B, FBN2, FBXO31, FBXO7, FIBCD1, FLYWCH2, FMN2, FOXA1, FOXC1, FOXQ1, FRMD3, FRMD4A, FRMD5, FYN, FZD5, FZD7, G2E3, GALNT12, GALNT3, GAN, GAS6, GDPD5, GEM, GFPT2, GFRA1, GJA3, GLCE, GLT8D2, GMPR, GNG2, GPALPP1, GPD2, GPR3, GPRC5A, GPRIN1, GPSM2, GRB10, GREM1, GTF2B, GYG1, HERC3, HES1, HGD, HHIP, HIF1A, HIVEP3, HK2, HKDC1, HMGA2, HMOX2, HNF4G, HNMT, HSF2BP, HSPB8, HTR7, HTRA1, ID4, IDE, IFFO2, IFI44, IGFBP1, IGFBP3, IGFBP4, IGFBP7, IGFN1, IL6R, INHBB, IQCK, IRS2, ISL2, ISYNA1, ITGA11, ITGA2, ITGB3, ITGBL1, KANK1, KAZN, KBTBD7, KCNIP1, KCNIP3, KCNK3, KCNN4, KCTD3, KHDRBS3, KIAA1549, KIAA1549L, KIF13B, KLF10, KLF4, KRAS, LAMB1, LAT, LBH, LCA5, LDAF1, LDOC1, LGALSL, LGMN, LHX1, LIF, LIMA1, LMCD1, LMF1, LMO7, LONRF3, LRATD2, LURAP1L, LYRM9, MAD2L1, MANBA, MAP1B, MAP2K6, MAP4K4, MAP7, MAP9, MAPK13, MAPKAPK3, MARCKS, MATN2, MB21D2, MBOAT2, MCL1, MCM5, MDFIC, MECOM, MED30, MGAT4B, MGST1, MGST3, MIA2, MIER2, MITF, MLPH, MMP16, MND1, MOXD1, MRPS28, MRTFA, MSRB3, MTCL1, MTCL2, MTFP1, MTHFD1, MYH9, MYL9, MYOF, MYRF, NALCN, NANS, NAV2, NCF2, NCS1, NDST1, NEGR1, NEK2, NEK3, NEK7, NF2, NFIL3, NIBAN2, NID2, NKX6-1, NOL4L, NPAS2, NR1D2, NREP, NRG1, NRP1, NRP2, NSMCE2, NTNG1, NUBPL, NUP210, NXNL2, OAF, OCLN, OXTR, PADI1, PAWR, PCDH10, PDE9A, PDGFB, PDGFC, PDLIM4, PDLIM5, PDP1, PERP, PGD, PGF, PHF11, PHYHD1, PID1, PIK3R3, PITPNM3, PITX2, PKIA, PKP4, PLA2G12A, PLA2G4A, PLAG1, PLCG2, PLCL2, PLEKHA5, PLEKHA6, PLEKHA7, PLEKHF1, PLK2, PLSCR4, PLXNA1, PLXNA2, PMAIP1, PMP22, PODXL, PPA2, PPFIBP1, PPL, PPM1H, PPM1K, PPP2R2A, PPP2R2C, PRDM8, PRICKLE1, PRKAA2, PRKACB, PRKCE, PRMT2IP, PRMT9, PRNP, PRXL2A, PSAT1, PTBP2, PTGFRN, PTGIS, PTK2, PTK2B, PTPN21, PTPRF, PTPRM, QDPR, QPCT, RAB3IP, RAMP1, RAP2B, RAPGEF2, RARRES2, RASAL1, RASEF, RASSF8, RCAN1, RCAN3, RGL1, RGS10, RGS17, RGS2, RGS20, RHBDL2, RHOD, RHPN2, RIPK2, RNF144B, ROBO1, ROR1, RPH3AL, S100A16, SAMD9L, SBK3, SBNO2, SCFD1, SCLT1, SCN8A, SCNN1D, SCOC, SDR42E1, SEMA3A, SEMA3C, SEMA4B, SERPINE2, SFXN1, SGK2, SH2B3, SH2D4A, SH3BGRL2, SH3PXD2B, SH3RF1, SHANK1, SHANK2, SHC3, SHISA2, SHISA9, SLC1A3, SLC1A4, SLC20A2, SLC35G2, SLC37A2, SLC38A4, SLC39A8, SLC41A2, SLC6A6, SLC6A9, SLIT2, SNTB1, SOX7, SOX9, SPARC, SPATS2L, SPOCD1, SPOCK1, SPOCK3, SPRED1, SPRY4, SPTLC2, SRD5A3, SREBF1, SRGN, SRP54, SSPN, ST3GAL1, ST8SIA4, STAM, STARD13, STEAP1, STOM, STPG1, STRA6, STX11, STX1A, STX8, SYTL1, TANC1, TBC1D2, TBXAS1, TCF7, TDRP, TEC, TENM3, TENT5A, TEP1, TFAP2C, TGFBI, TGFBR2, THBS1, THSD4, TIMP4, TM4SF1, TMCC3, TMEM156, TMEM200B, TMEM47, TMEM65, TNC, TNFRSF10A, TNFRSF10D, TOX2, TPBG, TPM1, TPST1, TRAPPC9, TRHDE, TRIB2, TRIM2, TRIM55, TRPM2, TRPS1, TSC22D1, TSNARE1, TSPAN2, TSPAN5, TSPAN9, TTC8, TTLL12, UBAC2, UBE2D3, UBE2H, UBE2W, UGT8, ULK4, UNC13D, USP10, USP53, UST, UXS1, VAV1, VAV2, VEGFC, WDR35, WNK1, WNT7B, WSCD1, XPO7, YIPF6, ZDHHC2, ZFYVE21, ZNF185, ZNF254, ZNF488, ZNF608, ZNF611, ZNF83, ZNRF2, ZSCAN30
Column: 41467_2020_16416_MOESM10_ESM.xlsx-Table_S7-Supplementary_Data_7_ARID1A_directly_targeted_genes_identified_in_two_pairs_of_ARID1AWT_and_ARID1AKO_cells
Caption: fold change >1.4 when ARID1A was knocked out (Fig. 5d). This integrative analysis identified 56**7**  Supplementary Data 7

Genes (16): CEBPA, CTNNB1, CTSG, FOS, HIF1A, IFNG, IL10RA, IL1B, IL6, JUN, SMARCA4, TGFB1, TLR4, TNF, TP53, TP73
Column: 41467_2020_16416_MOESM5_ESM.xlsx-Table_S2-Supplementary_Data_2_Upstream_regulators_of_Arid1a-associated_mouse_transcriptome
Caption: the differentially expressed genes of the Arid1a-associated mouse transcriptome (Fig. 3a and Supplementary Data **2**)  Supplementary Data 2

Genes (847): AASS, ABCA7, ABCC1, ABCC4, ABHD14B, ABTB3, ACOT11, ACOT2, ACSL5, ACTN1, ADAM10, ADAM15, ADAM19, ADAMTS12, ADAMTSL3, ADAP1, ADCY9, ADGRG1, ADGRL4, ADIPOR2, ADM, ADORA2A, ADTRP, AFAP1L1, AFAP1L2, AGO2, AKR1C3, ALDH1A3, ALDH1B1, ALDH3B1, ALKBH2, AMOTL1, AMPD3, ANKEF1, ANKRA2, ANKRD1, ANKRD11, ANKRD33B, ANKRD50, ANTXR2, AP1M2, AP1S2, APCDD1L, APOC1, ARHGAP22, ARHGAP24, ARHGAP26, ARHGAP32, ARHGAP5, ARHGEF4, ARID1A, ARID3A, ARRB1, ARRDC4, ARSA, ARSJ, ASB13, ASRGL1, ATF7IP, ATP10A, ATP6V1B2, ATP8B1, B3GALNT1, B3GALT6, B3GNT5, B4GALNT1, B9D2, BAZ2B, BBC3, BBS5, BCAT1, BCHE, BCKDHB, BDH2, BEX1, BFSP1, BHLHE41, BMERB1, BMP4, BSG, BTG1, C14orf132, C1QTNF6, C1orf226, C6orf141, C9orf72, CAMK2N1, CAMSAP3, CAPS2, CARD10, CASZ1, CAV2, CAVIN2, CBX7, CC2D2A, CCDC149, CCDC50, CCDC80, CCDC88C, CCL26, CCN2, CCNA2, CCNJL, CCNL2, CCNYL1, CD68, CD83, CD9, CDC34, CDC42EP3, CDCA2, CDIP1, CDK15, CDYL2, CENPV, CEP41, CEP44, CEP83, CFAP251, CFD, CFL2, CGNL1, CHCHD7, CHFR, CHST13, CISH, CITED2, CITED4, CKLF, CLDN11, CLDN16, CLDN4, CLMB, CLMP, CMAS, CMTM3, CMTM7, CNIH3, CNN2, CNN3, CNTNAP3B, COCH, COL6A1, COL6A2, CORO1A, CORO2B, COX4I1, CPE, CPEB4, CPED1, CPNE3, CPPED1, CPZ, CRACR2A, CRB3, CREM, CRIM1, CSF1, CST6, CTF1, CTHRC1, CTSB, CYBA, CYP24A1, CYTH3, DAPK1, DAW1, DBNDD1, DCAF12L1, DCAF4, DCBLD2, DCDC2, DCLK2, DCP1B, DDHD2, DDIT4L, DDX60, DECR2, DENND1C, DEPTOR, DHCR24, DHRS12, DLG1, DLL3, DMBT1, DMKN, DOCK4, DOP1B, DPP3, DPP7, DPYD, DSP, DUSP10, DUSP4, DYNLT3, EARS2, ECHDC3, ECSCR, EDN2, EDNRA, EEF1A2, EFNB3, EIF4ENIF1, ELFN2, ELOVL4, EMP1, ENHO, ENO1, ENTPD7, EPAS1, EPHB2, EPHX4, EPS8, EPS8L2, ERBB3, ERC1, ERGIC2, ESRP2, ETV1, ETV4, ETV5, EVA1C, F2R, F2RL1, FADS3, FAM107B, FAM174B, FAM43A, FAM89A, FAR2, FBN2, FBXO27, FBXO33, FBXO41, FBXO43, FBXW9, FGFBP1, FIBCD1, FKBP3, FKBP4, FLNC, FMN2, FN1, FNDC4, FOXA1, FOXG1, FOXM1, FOXO1, FOXQ1, FOXRED2, FRMD3, FRMD4A, FRMD5, FSTL3, FYN, FZD2, FZD3, FZD7, FZD8, G2E3, GABARAPL1, GALNT12, GALNT3, GAS6, GDPD5, GEM, GFPT2, GFRA1, GGT1, GJA3, GKAP1, GLT8D2, GLUL, GLYCTK, GMPR, GNG2, GPD2, GPR162, GPR27, GPR3, GPRC5A, GPRC5B, GPRIN1, GPSM2, GPX4, GRB10, GREM1, GRTP1, GSTA4, GSTO2, GSTZ1, GTF2B, GTF3A, GYG1, H2AC20, H3C10, HACD4, HAVCR1, HERC3, HES1, HES6, HGD, HHIP, HIF1A, HIVEP3, HK2, HKDC1, HLA-B, HLX, HMGA1, HMGA2, HMOX2, HNF4G, HNMT, HOGA1, HR, HSD17B11, HSF2BP, HSPA2, HSPB8, HTATIP2, HTR7, HTRA1, ID4, IFFO1, IFFO2, IFI16, IFI44, IGFBP1, IGFBP2, IGFBP3, IGFBP4, IGFBP6, IGFBP7, IGFN1, IGSF3, IL11, IL11RA, IL27RA, IL6R, INAVA, INHBB, INPP5J, IQCJ, IQCK, IRS2, IRX3, ISL2, ISYNA1, ITGA11, ITGA2, ITGA7, ITGB2, ITGBL1, JAG2, JCAD, JDP2, JPT2, KANK1, KAT8, KAZN, KBTBD7, KCNIP1, KCNIP3, KCNK3, KCNK6, KCNN4, KCTD3, KDM5A, KHDRBS3, KIF13B, KIRREL3, KLF4, KNOP1, KREMEN2, KRT81, L3MBTL2, LAMA5, LAMB1, LAMP2, LAT, LATS2, LAYN, LBH, LDAF1, LDHB, LDOC1, LGALSL, LHFPL6, LHX1, LIF, LIMA1, LIMK2, LMCD1, LMF1, LMO7, LONRF3, LPCAT2, LPXN, LRATD2, LRRCC1, LRRN4, LSR, LTBP3, LUC7L, LURAP1L, LY6E, LYRM9, MAD2L1, MAN1A1, MANEAL, MANSC1, MAP1B, MAP2K6, MAP3K14, MAP7, MAPK11, MAPK12, MAPK13, MAPKAPK3, MARCKS, MARK1, MCAM, MCTP1, MDK, MED16, MED21, MED30, MEX3B, MGARP, MGAT4B, MGAT5B, MGST3, MIER2, MIS18BP1, MISP, MITF, MLPH, MMP16, MMP2, MNX1, MOK, MOXD1, MRAS, MRPS21, MRTFA, MSLN, MSRB3, MTARC2, MTCL1, MTCL2, MTFP1, MTG1, MUC1, MXRA8, MYBL1, MYCL, MYH9, MYL12A, MYL9, MYOF, MYRF, NAA16, NAA60, NAAA, NALCN, NALF1, NAV2, NCAPD2, NCF2, NDST1, NEK2, NEK7, NEK8, NES, NET1, NF2, NHERF2, NID1, NID2, NIPAL2, NIPAL3, NIPSNAP1, NKX6-1, NLGN1, NMU, NOL4L, NPAS2, NPHP4, NPRL3, NPTX1, NR1D2, NR2F1, NR4A1, NREP, NRP1, NRTN, NTF3, NTN4, NTNG1, NUAK2, NUBPL, NUP210, NUP58, NXNL2, OAF, OAS3, OCLN, ORAI1, OXTR, P3H2, PALM, PALS1, PARP10, PAWR, PBK, PCDH10, PCSK9, PDE10A, PDE9A, PDLIM4, PDLIM5, PDP1, PDXK, PDZK1IP1, PELI1, PERP, PGD, PGF, PHF20L1, PHLDA2, PHYHD1, PIANP, PICK1, PID1, PIK3IP1, PIK3R3, PIMREG, PIR, PISD, PITPNM3, PKIA, PKP3, PKP4, PLA2G4A, PLAC8, PLAG1, PLCG2, PLCL2, PLEKHA5, PLEKHA6, PLEKHA7, PLEKHB1, PLEKHF1, PLLP, PLP2, PLPP2, PLPP3, PLPPR3, PLSCR4, PLXNA2, PLXND1, PMAIP1, PMP22, PNMA2, PODXL, PODXL2, POLR2E, POLRMT, PPA2, PPCS, PPFIBP1, PPM1H, PPME1, PPP1R15A, PPP2R2A, PPP2R2C, PRDM8, PRICKLE1, PRKAA2, PRKACB, PRKCE, PRMT2IP, PRPS1, PRSS12, PRXL2A, PSAT1, PTBP2, PTGFRN, PTGIS, PTGR2, PTPN21, PTPN6, PTPRF, PTPRM, PTTG1, QPCT, R3HDM4, RADX, RAMP1, RAP2B, RAPGEF3, RARRES2, RASAL1, RASSF8, RBP7, RBPMS, RCAN3, RCOR2, RDM1, RELB, RESF1, RFLNB, RGS10, RGS17, RGS2, RGS20, RHBDL2, RHOD, RHPN1, RHPN2, RNF126, RNF144B, RNF166, RNF185, ROBO1, ROBO4, ROGDI, ROR1, RPH3AL, RPS6KL1, RUSC2, S100A16, S100A4, SAMD15, SAMD9L, SBK3, SCARA3, SCFD1, SCN1B, SCN8A, SEC24B, SELENOM, SEMA3A, SEMA3B, SEMA3C, SEMA4B, SERPINE2, SERPINI1, SESN2, SFI1, SGK2, SH2B3, SH2D3A, SH2D4A, SH2D5, SH3BGRL2, SH3PXD2B, SH3RF1, SH3RF2, SH3RF3, SH3TC1, SHANK1, SHANK2, SHC3, SHISA2, SHISA9, SIGLEC15, SIMC1, SINHCAF, SKIL, SLC10A4, SLC10A7, SLC16A5, SLC1A3, SLC1A4, SLC25A4, SLC2A10, SLC2A3, SLC35G2, SLC37A2, SLC38A4, SLC39A8, SLC43A1, SLC48A1, SLC4A5, SLC6A6, SLC6A9, SLC7A1, SLC7A2, SLC9B2, SLIT2, SNCA, SNCG, SNTB1, SOWAHD, SOX7, SOX9, SP6, SPAG1, SPARC, SPATS2L, SPOCD1, SPOCK1, SPOCK3, SPRED3, SPRY4, SPTLC2, SQOR, SRD5A3, SREBF1, SRGN, SRP54, SRPX, SSC5D, SSPN, ST3GAL1, ST3GAL4, ST3GAL5, ST8SIA4, STARD13, STEAP1, STK10, STK40, STMN3, STOM, STOX1, STPG1, STRA6, STX11, STX1A, SULT1A1, SYNGR3, SYT11, SYTL1, TAGLN, TANC1, TBC1D2, TBX2, TBXAS1, TCF7, TEC, TENM3, TENT5A, TFAP2C, TGFBI, TGFBR2, TIMP4, TK2, TMCC3, TMEM139, TMEM154, TMEM156, TMEM200B, TMEM259, TMEM265, TMEM37, TMEM47, TMEM51, TMEM52, TMEM60, TMEM65, TMSB15B, TNC, TNFRSF10A, TNFRSF10B, TNFRSF10D, TNFRSF25, TNFSF9, TNS1, TOX2, TPBG, TPM1, TRAPPC2B, TRAPPC2L, TRAPPC6B, TRAPPC9, TRIB2, TRIM2, TRIM55, TRIM62, TRPS1, TSC22D1, TSHZ1, TSNARE1, TSPAN1, TSPAN13, TSPAN14, TSPAN2, TSPAN5, TSPAN9, TTC28, TTLL7, TUBB4A, TUFT1, TULP3, TXNRD3, UBE2D3, UBE2W, UBL3, UGGT2, UGT8, ULK4, UNC13D, UNKL, UPK3B, USP43, UST, UXS1, VAMP8, VAV1, VEGFC, VPS36, VSIR, WDR18, WNK1, WNT7B, WSCD1, ZBED8, ZC2HC1A, ZC3HAV1, ZDHHC23, ZEB2, ZFAND1, ZFP41, ZNF185, ZNF254, ZNF350, ZNF432, ZNF488, ZNF518B, ZNF587, ZNF605, ZNF606, ZNF608, ZNF611, ZNF614, ZNF615, ZNF641, ZNF726, ZNF738, ZNF772, ZNF773, ZNF776, ZNF805, ZNF853, ZP3
Column: 41467_2020_16416_MOESM6_ESM.xlsx-Table_S3-Supplementary_Data_3_Differentially_expressed_genes_identified_in_two_pairs_of_isogenic_ARID1AWT_and_ARID1AKO_human_endometrial_epithelial_cells
Caption: and expressed a similar level of PTEN protein (Supplementary Fig. 4A). Our analysis identified 89**3**  Supplementary Data 3

Genes (15): AHR, CCN5, CIC, CTNNB1, CTSG, ERBB2, GLI1, HNRNPA2B1, PDLIM2, SMARCA4, SYVN1, TGFB1, TP53, TP63, TP73
Column: 41467_2020_16416_MOESM7_ESM.xlsx-Table_S4-Supplementary_Data_4_Upstream_regulators_of_ARID1A-associated_transcriptome_in_human_endometrial_epithelial_cells
Caption: and ARID1AKO cell lines were established from human endometrial epithelium using a CRISPR/Cas9 genome editing2**4**  Supplementary Data 4

Genes (54): ABTB3, ALDH1A3, AMPD3, ANKRD1, BMP4, CCN2, CDYL2, CNKSR3, CREBBP, CTNNAL1, DDIT4L, DIXDC1, DUSP4, ENTPD7, F2RL1, FOXC1, GALNT3, GFPT2, GJA3, HES1, HIVEP3, HK2, ID4, INHBB, ITGB3, KHDRBS3, KLF10, LIF, LMO7, MARCKS, MGST1, MMP16, NFIL3, NR1D2, PDGFB, PDGFC, PDP1, PIK3R3, PITX2, PMAIP1, PMP22, PTK2B, SEMA3A, SLC41A2, TGFBI, TGFBR2, THBS1, TMCC3, TNC, TRIM2, TRPS1, TSPAN2, UBE2D3, ZNF608
Column: 41467_2020_16416_MOESM11_ESM.xlsx-Table_S8-Supplementary_Data_8_Genes_in_the_TGF-β_signaling_pathway_that_are_directly_regulated_by_ARID1A
Caption: the TGF-β signaling pathway including TGFBI, TGFBR2, THBS1, BMP4, ID4, and TNC (Supplementary Data **8**)  Supplementary Data 8

Paper: PMC7264300
